Paper: PMC6404199
Gene lists read by software from the paper's tables and supplementary files (Rummagene). Names were converted to human gene symbols, whatever the organism studied; row order is not kept.

Column: JAH3-7-e009243-s002.xlsx-Chr_10-Human_Ensembl_ID
Caption: genes within 1 Mb upstream or downstream of the PR interval–associated genetic marker (Table **S1**)  Table S1. Overview of Candidate Genes at the Identified Chromosome 10 and Chromosome 17 Loci  Click here for additional data file
Genes (52): ITGA2B, FMNL1, SLC25A39, PLCD3, ATP6V0C, ASB16, MPP3, LYZL6, ARHGAP27, LSM12, FZD2, ATXN7L3, MEOX1, HDAC5, GJC1, FAM187A, KIF18B, NAGS, PYY, SOST, FAM171A2, GOSR2, DUSP3, CD300LG, DCAKD, CFAP97D1, TMEM101, MEIOC, HEXIM2, GPATCH8, HIGD1B, PLEKHM1, G6PC3, MAP3K14, ACBD4, HROB, LRRC37B, GRN, SPATA32, C1QL1, RUNDC3A, TMUB2, EFTUD2, GFAP, CCDC43, ADAM11, PPY, NMT1, MPP2, HEXIM1, RPRML, SLC4A1

Column: JAH3-7-e009243-s002.xlsx-Chr_17-Human_Ensembl_ID
Genes (13): NHLRC1, STMND1, RNF144B, NUP153, DEK, KIF13A, TPMT, KDM1B, RBM24, ID4, ZNF337, CAP2, FAM8A1
